Paper: PMC4823093
Gene lists read by software from the paper's tables and supplementary files (Rummagene). Names were converted to human gene symbols, whatever the organism studied; row order is not kept.

Column: oncotarget-07-3098-s002.xlsx-Sheet1-Unnamed_1
Caption: treatment groups, statistical analysis (i.e. t test) was performed on all 1,960 quantified proteins (**Table S1**)
Genes (222): A2M, ABHD10, ACADS, ACADSB, ACAT1, ACSL1, ACTN1, AHCYL1, AIMP1, ALDH3A2, ALDH6A1, ALDH9A1, ANXA1, AP2A2, APOO, APOOL, ASAH1, ATP1B3, ATP2A2, ATP5F1A, ATP5F1B, ATP5F1C, ATP5MF, ATP5MG, ATP5PB, ATP5PD, ATP5PO, BAG3, CA12, CACYBP, CALD1, CALR, CAP1, CAPN2, CDC37, CFL1, CGN, CHCHD3, CHDH, CKAP5, CLIC6, COPG2, CORO1C, COX4I1, COX6C, CRYAB, CSRP1, CYB5R1, CYB5R3, DDX19B, DERL1, DHCR7, DNAJA1, DNAJA2, DNPEP, DPP7, DPYSL3, DSC2, ECI1, EEF1D, EIF4G1, EML4, EPHX2, EWSR1, FAM162A, FGA, FGB, FGG, FN3K, FSCN1, G3BP2, G6PD, GAA, GLUD1, GOLGB1, GOSR1, GPX4, GRB7, HDGF, HK1, HLA-A, HLA-DPA1, HNRNPH2, HSDL2, HSPA1A, HSPH1, HTRA2, ICAM1, IFI16, IGF1R, IMMT, INF2, ITGB2, IVD, KCTD12, KPNA2, KRT18, LCP1, LGALS1, LMAN2L, LPCAT1, LRRC59, MACROH2A1, MARCKS, MCM2, MCM3, MCM4, MCM6, MIEN1, MRC2, MRE11, MT-CO2, MYL12B, MYL6, NAPA, NASP, NAT1, NAXE, NDUFA11, NDUFA13, NDUFA6, NDUFA8, NDUFA9, NDUFB10, NDUFB3, NDUFB4, NDUFB5, NDUFS1, NDUFS2, NDUFS3, NME3, NOP58, NPEPPS, NSDHL, NUCB2, OCIAD1, OPTN, P4HA1, PADI2, PALLD, PCYOX1, PDCD4, PDHA1, PDLIM1, PEG10, PES1, PFKM, PFKP, PHB2, PKM, PKP3, PLS3, POLR2H, PRDX4, PREX1, PRKAR2A, PSIP1, PSMD14, PTPA, PURA, PYGL, RAB14, RAB25, RAB27B, RAD50, REEP5, RER1, RHOT2, RMDN3, RO60, RPL14, RPL27, RSU1, SACK1H, SAMM50, SCCPDH, SDCBP, SDHB, SEC63, SERBP1, SERPINH1, SFXN2, SLC25A12, SLC25A24, SNRPB2, SNX3, SPCS2, ST13, STT3A, STX12, TACSTD2, TAGLN, TAGLN2, TARS1, TFRC, TGM2, TLN1, TM9SF4, TMED1, TMED2, TMED7, TMED9, TNC, TOMM34, TOP1, TPM4, TSNAX, TUFM, TYMP, UFM1, UQCRB, UQCRC1, UQCRC2, UQCRQ, VARS1, VASP, YBX1, YTHDF3, YWHAH, ZC3H15, ZNF326, ZYX
